Paper: PMC7761081
Source: Rummagene, which extracts columns of genes from supplementary tables. Genes are given as human symbols even where the study used another organism, and not in the table's order.

Column: cancers-12-03496.nxml--Variable
Caption: 0.15, the serum cytokine levels showed only a trend toward an effect on RFS (**Table 4**)  Association between serum cytokine levels (dichotomized) and RFS. Log rank test of the survival analysis and HRs with 95% CIs from Cox regression models. Model 1 (M1): crude model; model 2 (M2): age-adjusted model; model 3 (M3): addition of the TA-specific responseIL-4IL-17AEotaxinG CSFIL-7IL-9IL-1raIL-8IP-10MIP 1bPDGF
Genes (6): CXCL10 IL17A IL1RN IL4 IL7 IL9
